Paper: PMC5016887 (part 1 of 2)
Gene lists read by software from the paper's tables and supplementary files (Rummagene). Names were converted to human gene symbols, whatever the organism studied; row order is not kept.

Column: 12859_2016_1233_MOESM4_ESM.xlsx-MDS-A2M
Genes (2250): CBX5, ZNF24, SRF, TRAF1, MRGBP, ANXA7, MYL6B, MAPK8IP2, FZD5, FEZ1, DTX2, SOX12, BCL10, MACF1, GGA2, RACK1, STAP1, UFD1, EED, CEBPZ, DHX9, MED31, LCK, ANKRD28, MDM2, PTK2B, CAP1, ARHGEF5, PACSIN1, MED4, BSG, CEBPE, GMFG, AQP1, WDR83, CDKN1A, SH3GL2, CTBP1, CPSF6, SMAD4, GNA15, PTK2, TOX4, USP8, REN, RGS12, RAD51D, P2RX4, UIMC1, PMP22, CCKBR, SEC23A, ALCAM, NDUFAF3, KPNA1, STT3A, SFRP1, MAST2, CD9, EGF, SH3GL3, NCOA3, CXCR2, EXOC8, CXCR1, RPL9, SMARCD1, GLYCTK, CSNK1A1, GCG, APC, AGR3, CD44, F10, AGPAT2, PARP1, GMPPA, GSTM4, UBE2I, TLE1, PDPK1, GNB1, BLM, ABAT, SMC3, PPP4C, SLC9A1, GNAO1, SP8, CRAMP1, PSMC1, TRIM8, CXCL8, CA12, EPM2AIP1, MOB4, NEDD8, CRMP1, TRDMT1, RPL18A, APMAP, RGS19, DLST, STK16, GTF3C4, STC2, MTOR, SIRPA, ZNF408, RNF181, USP22, SIRAL1, FAM161A, CSNK2B, FHL2, NKX3-1, RCC1, RPL35, EIF3G, ZHX1, ADRM1, ETV5, TFG, ZFP64, DNAJB6, RNF19A, PNMA5, SOX30, MAP3K5, SRP14, SUMO1, PHF1, ISL1, TMPRSS3, EMILIN1, PPP3R1, HBB, YY1, CYTH1, LXN, AR, RBM4, ANKRA2, RPA1, EHD2, PDE6D, DCN, BPTF, CCND3, GORASP1, PRPF31, DFFA, CAMK2D, TXNDC5, DSG1, CSTF2, PDLIM1, TDP2, RXRB, EIF5, TINF2, IRF7, TIMM8A, NR1H2, PLXNA2, RBFOX2, VAV2, MBD2, H1-5, LMO4, BUB3, NCOR1, NEK9, GM2A, RPGRIP1, WT1, ADAM15, ABCF3, ALAS1, FNTA, OPRL1, PTPRJ, RELB, PEA15, TANK, FRMD6, CPE, GORAB, TYROBP, YAP1, TPD52L2, TXLNA, PAFAH1B2, TRPC3, TFIP11, UBE3A, RFX6, SYN1, ITSN1, CTSB, FDFT1, KLHL2, VENTX, PDHB, NLK, ATN1, MYBL2, CCL17, OPTN, USF2, MAGEA11, EFEMP2, PRKCB, CDK9, EWSR1, ENAH, DNAL4, PCNA, YWHAG, PPP1R1B, FAS, KIF2A, NTRK2, GNA11, GABARAPL2, CSF1R, JAK1, RDH13, ORM1, MAPK14, KCTD15, TXN2, BMPR1B, UACA, CREB3L1, RFC1, ITGA3, SDCBP2, DEAF1, NR3C2, MIPOL1, MCRS1, CRADD, TAPBP, DYSF, WNT2, HDAC5, ACAN, KASH5, SEC22A, FGG, MAT2B, MAPK9, ADH5, RABIF, PABPC1, AKAP11, PTPN11, PRDX2, RBP1, SERPING1, SMAD9, TRIM28, THRA, SMARCA4, GSTA1, CPTP, TRAF3, TRAF4, UBE2E1, CTNNBL1, IL1RAP, DLAT, EPOR, VAPB, AMOT, NEDD4, PDHA1, MEST, MAST1, IST1, TRIM63, PSEN1, TOR1A, DMD, DLG1, RPS27, JAM2, HOMEZ, DYNLT3, CNTFR, CRB3, RFX1, TMEM45B, C4A, MAL2, TAC1, YWHAZ, OVGP1, RAB27A, VCL, CREBBP, PTBP2, SGCG, GNAS, FATE1, AKAP5, APPL1, NAALADL2, RNF126, BRD4, EAPP, MYL6, MYOG, IGFBP7, KTN1, FANCA, GPAA1, TAP2, TIMM44, APOE, DGAT1, BMAL1, CD86, EIF3J, TNNT1, UCHL3, F2, CNTROB, C5, CWC15, DDR1, EXT2, VPS37B, THG1L, HNRNPC, EP300, ARRB1, MLF2, TRAF2, SERPINA4, HNRNPR, GOPC, CALCRL, ASL, RNF41, NOTCH3, ACTN2, ZW10, MMP10, PAXIP1, CD58, KIF2C, RNF32, ACY3, UXT, NRF1, PIGQ, DRG1, ZXDC, VPS52, SUMO3, SURF2, DRD1, TNIK, C1QB, SPP1, RAB4A, TRPC6, PTS, PUM1, ANKHD1, CHCHD3, KHDRBS1, DDB1, SLBP, DOCK9, UNC119, SEC24D, CDC45, MRPL44, PNMA1, STRN4, XCL2, C3, CASP10, TRA2A, TLN1, FGFR3, MXI1, EIF4A2, STK24, RRAS, RNF31, PAK1, ALB, GKAP1, SMURF1, CCR1, TCEA2, IMPA2, CADM1, MX1, TSC22D4, ANXA4, PSMA4, ARPC4, CUTA, PRPF40A, ARL6IP1, RGS3, LMO2, STX16, PLEKHA5, MBD3, AP4B1, IL20RA, FBN1, GSTM3, RASA1, RPS6KA5, MAGEA6, MYH9, TAB1, CREM, POMP, KXD1, GPR25, ATP6V0A1, FZD1, UBE2C, HNRNPK, HOMER3, MBP, EHHADH, TGFB1I1, RFX3, PGD, NSG2, ZNF598, GIT1, UBTF, ADIPOR1, SF3A1, ITGAM, MEGF10, BANP, SNF8, UEVLD, CPB2, EIF3I, PSEN2, RORB, RARB, RPP25, PLCL2, RYR1, ATG12, DAZAP2, CCT4, LAMC3, TGM2, RPS14, PAK4, CDC6, PTGES3, CA4, STK36, BHLHE40, CDK5RAP2, NPAS2, YIF1A, VAMP2, LYST, GABBR1, RABAC1, CETN3, ESRRG, SSBP3, AGTRAP, CENPO, CHMP1B, XIAP, ICAM4, ABHD17A, CCR4, LIG4, STAT5B, SERPINA3, SF3B3, SNAP25, MERTK, CD48, DYRK1A, NFKBIB, CDH18, SLC25A38, SCN2A, SYNCRIP, PTBP1, CRK, PSMD10, NCK1, CDC23, ZNF398, BYSL, UBE2V2, UBE2A, PJA1, FSD2, S100A1, SUV39H2, IRF2, CCDC136, NTN1, STX5, GNB4, TXN, MRPL23, TP63, COPB1, NTS, TLE5, PIK3CD, DUSP12, GFI1, PLN, MAGEA12, RIF1, KPNB1, DSC2, PLEKHA1, TP53, COPS5, SFN, IGSF1, GOT2, ATPAF2, DDX39B, RALBP1, RICTOR, LNX1, TLR2, PDZK1, GRIA2, MADD, RBBP6, NPM1, TOLLIP, SMAD3, ZWILCH, DBN1, CHGB, KLHL40, TNFRSF1A, S100B, TARBP2, ABCD3, GCFC2, AIMP2, SNRPA, CFH, ERBB3, CD200, KCNJ12, MORF4L2, RUSC2, RPL14, CENPU, TSSK3, SH2D1A, MRPL38, MITF, EMD, SMARCA5, CYB5A, CLIP4, UBE2M, DRAP1, IL3RA, SEC62, TRIM54, FAM168A, PARVA, FGFR4, SERPINB3, ARSA, CFAP20, PPARG, ARIH2, PRSS3, DLK1, OSGEP, CTBP2, GOLGA2, ZNF768, PLA2G4A, RAD51, SFPQ, ERCC3, FCER1G, SCMH1, DDIT3, STXBP1, INHBB, NCOA1, FGF7, MCM3AP, CDKN2A, BMP2, PPIB, NINL, RABGEF1, TFAP2A, KHDRBS2, TAF11, SERPINA5, TSR2, SRC, KATNAL1, GFAP, COL1A1, GIT2, UBE2Q1, NTAQ1, ELOC, ATF7IP, THRB, CDH6, HSPB1, NCF2, CALCOCO2, JMJD6, SS18, EMG1, NAPRT, CDC73, HIP1, AMFR, CD33, FHIT, PPP1R9B, CD36, WDR4, GADD45A, MYEF2, PTCD3, XRCC4, TSNAX, ABCC1, RNH1, GRK5, TPM3, FGFR2, WWP1, SOD2, BTK, GPKOW, FASN, CDC16, NOP2, CDKL3, TP53RK, PLEC, NAB2, SH3GL1, ASCC2, PLG, DHH, PRPF8, BECN1, TNFRSF8, PFN2, PCBD2, HNRNPD, CCNC, EIF4G1, POP5, CNR1, POLR2D, BIRC2, NCK2, NRCAM, PPP1CA, GLUL, MMP9, CAB39, HLA-DMB, CALU, CCL19, SLC4A4, FKBP8, PLIN3, PYY, FNBP1L, CDH1, FAM9B, AXL, PCID2, LDB1, ATXN7, SGCD, PTPRC, PRKN, BCL11A, APOB, PPP2R1A, ARRDC3, KCNB1, TTF1, SGSM2, RAB1A, CD27, SREBF2, LSM4, AP3S1, YIPF6, PRMT1, MMP14, CD6, TSC22D3, GPS1, HGS, SOCS4, ATF6, PAFAH1B3, AGFG1, PIK3R1, MCL1, IGF2R, TRIM27, VEGFA, EPS8, SULT2B1, RPP30, CMTM6, SH2B1, UBC, MAGED1, PDCD6IP, NFATC2, EIF4A3, ZBTB16, SPA17, TUBG1, RPL10A, PRKAB1, KITLG, TRAF5, BDNF, SEMA7A, MTF2, APBA1, TNFRSF14, SNU13, AP1M1, ZBTB8A, PAFAH1B1, PFDN1, DUSP23, COX17, EPHB3, MTX2, ANK2, GUCY2C, SAT1, COL4A4, SNTA1, RAC1, EIF4EBP1, LAMTOR5, DNAJB5, CETN1, MAP1LC3B, BAG6, NAGK, FKBP1A, CD59, ATRIP, MAP2K3, RASGRF1, SMG1, ABL1, TNFSF10, RPSA, GCC1, RAB6A, PYGM, ZNF267, DYRK1B, MAFG, PLA2G10, AKTIP, HGF, LMAN1, PPP2R5A, BCAP31, MCM6, SNAP23, NFIX, PEX6, S100A7, PTPN6, S100A8, CAMP, AK5, RPLP0, CSF3R, GNA14, MESD, IL2RG, MPHOSPH6, PIGR, ZNF273, PRDM1, PLAUR, TOR1AIP2, F11R, STAMBP, IL18, PPP1R16A, PSMA6, ANKRD1, ACVR1, BAG2, CLTC, CTNNA1, AP2M1, CASP1, NAE1, FBLN1, RTN1, DSC3, TXNDC11, TMSB4X, SPARC, RRAGB, ELN, BMP1, PHYHIP, RPL13A, TPI1, RDX, PTN, NDUFAB1, BID, LZTR1, PDK2, SSR1, CFTR, NMNAT1, LONRF1, RNF4, SSC5D, SRSF1, DYNC1I1, UGDH, FHL3, ABI1, SH3BP4, MTAP, TRPC4, PRKAR2A, TF, RNASEH2B, SSX2IP, ATM, KCNJ8, UQCRB, RRAS2, GRIK2, TRMT6, CDH10, NEU1, ARPC1B, FRA10AC1, HOXC4, EGR2, CNOT1, ID2, CD3E, MAPK6, CDH15, CYP3A5, NECTIN2, CHMP5, RANBP2, CCDC85B, RALGAPB, SYT17, CCN1, NHERF1, MYBPC2, NR4A1, VPS33B, EXOC1, CD47, MRPL53, CLDN3, BMP6, PAM, DTNA, OAZ3, SELENOI, VASP, ASGR1, CD79A, PDGFRA, TRIP13, BAK1, SPAG8, ZNF420, KCNJ4, ZBTB3, POM121, GABRB1, DTX1, NOD1, RSPO1, DIABLO, HLA-E, MAP7, H3-5, RPL30, VPS37C, SMAD2, B2M, PAX5, TSC1, SERPINA1, FYN, AFP, WDR6, IL13RA1, AGT, VPS11, LRP6, POLR2G, DDX54, EML2, CDH5, SUCLG2, ARSL, CPNE1, ATF6B, MPHOSPH10, RAD21, PAK5, RMDN3, TESK1, LHX9, SLC24A1, WFDC1, CAMK2B, RINT1, TACC3, DHPS, EPHA2, KRT40, FBF1, MBIP, SRGN, WARS1, NUP205, CD151, PPP6C, WIF1, NAV2, UBE2H, ORC4, EIF3F, CEP57L1, LDLR, BNIP3L, RB1, DEPTOR, SEMA3B, RPP25L, GABRA3, MAPRE1, RALA, FLNA, DMTN, TRIM29, DOCK1, SOX11, HOXD4, CDC42, BCL2L11, ITGB2, COIL, DSC1, GNG3, MRFAP1L1, GRAP2, RPS27A, TERF2IP, MBD4, GUCY1A1, PLK1, NFIC, TRPC1, CST3, CCND1, ATF4, KCNQ2, WNT3A, GNAI1, ARL4D, SERPINB13, SPTBN1, DYNLL1, ITM2C, ASF1A, CCNH, TIMP1, ACHE, TMEM39B, ZNF101, RALGDS, MYD88, SGCA, TRIM23, AAGAB, MEOX1, EPS15, PRMT5, CYP17A1, DHODH, EFHC2, XBP1, SKP1, CNOT8, DLG4, RGS17, MUS81, P4HB, XPO1, TNFRSF13C, PROS1, NT5C3A, GRB7, HAUS6, AKT1, GTF2B, PHC2, MATN3, GNAQ, NPY, FBLN5, PLXNB3, UPF3A, CDC5L, FGF21, ELANE, DAB1, CIAO1, PMPCB, RPS6KA3, STAT1, LTBR, EIF2B3, CCL20, VPS28, HCN2, CDK1, MRPL11, HOXA11, ARF1, PUF60, TOE1, TRIM2, KDM1A, IDH3B, CD93, CYCS, PRKCD, UQCRH, CBLC, DISP3, NCAM1, KRIT1, SYK, ASB8, HPS6, DPM1, DAXX, RPL37, XRN2, CMTM5, ZNF862, PTPRS, EXOSC4, CCNDBP1, TK1, SOCS3, BCL2, PCGF1, TBL1X, PYCARD, ARHGAP21, TSPAN4, SIAH2, ELP1, NDEL1, CAPNS1, ETFA, RELA, KRT15, CPSF3, THBS2, NPHS1, EPB41L3, AZIN1, RPS24, TOM1L1, AK6, GRB2, TRIM25, CALCOCO1, SGSM1, MED1, BBS1, PKP4, GPC1, YBX1, STAM2, NOTCH4, CEACAM1, FRAT1, CASP8, RRAD, MED9, BCL2A1, CD14, TNK2, ARFGEF2, TMEM230, ANGPT2, LIN7A, KEAP1, UBE2E3, PDE9A, HGFAC, SH2D1B, SUPT5H, CDK5, CDK17, SPOP, PRPH2, SHC1, MORN3, TIMP3, HMGB1, AMOTL2, SMYD1, CD247, EPN1, CCL21, FOXJ1, CBFA2T2, RNF185, HMGA1, POLRMT, NOS3, TUBGCP4, HDAC1, POT1, UBE2D1, ESR2, TNFRSF13B, DNAJB1, RBCK1, RASSF1, KCNJ3, CHN1, SIN3A, PSMC5, GFI1B, COL17A1, TIMELESS, UBQLN1, ITGB1BP1, TNS2, TSPAN7, ZNF830, PBX2, CR2, WHRN, TRIP6, REPS1, SKIL, RBBP4, PDX1, BNIPL, CMSS1, TNFRSF17, NUP155, NUPR1, SORBS1, FST, RIMS2, CREB3, CLGN, PRKAA2, IPO13, GNG5, MTA1, ABHD16A, SMC2, FLOT2, RPL31, SUFU, PDGFA, BRINP1, SKIC2, TNFRSF25, CCL22, SEC13, ATP6V1E1, PCYT2, HADHB, SDHB, CRNKL1, PIK3R2, CDC37, ABCA1, DSCAML1, PIP, CCHCR1, HNF1A, STAT3, SGTA, PPBP, CRHR1, G3BP2, SPG7, CAV3, GADD45G, KEL, DROSHA, CBY2, EGLN3, LASP1, RNF152, HNRNPH3, MORF4L1, RNF135, MAGEA4, RAMP3, SIN3B, CFB, H2AZ1, DICER1, MSL1, IRAK3, MNAT1, CEP19, AURKB, GIMAP5, HGD, FTL, TBP, PPIC, NR1I2, UBXN2B, CLSTN1, EIF3L, PYROXD2, ACTN1, NHLRC1, CAMKK1, PDGFB, F13A1, ERCC5, RAD23A, SGTB, FN1, NMB, COPG1, USP20, POLR1B, ZFYVE9, JUN, ATF2, KCTD6, USHBP1, CLK2, NFATC4, AGER, GNG2, RNASEL, CASK, KLC3, E2F4, UBE2R2, BLOC1S2, NMI, BEND7, NR3C1, TCF12, IHH, COX6A2, PYGL, GUCY1A2, APP, TRAF6, ARL3, FMR1, NUDT21, TMEM190, TXLNB, MAFF, CERT1, YEATS4, UBE2G2, GNG7, MSR1, PPFIA2, HTRA1, MEOX2, CSNK1E, KRAS, ATP6V0D2, COPS6, ATF5, SLC22A2, ZBTB7B, LSM1, ECHS1, SPINK7, MAP4K1, AFF4, FAM13C, ALDH2, BLMH, EXOSC8, SPRY1, MAP2K6, KCTD17, LRPAP1, DSN1, GMCL1, G6PC1, VAC14, NDN, LSMEM1, RAPGEF1, ISG15, HBEGF, HMOX2, CD3D, RANBP10, FXR2, STX1A, NDC80, CDK2AP2, MAPK7, GSTM1, TPX2, UBE2L6, TRA2B, COMMD8, SOCS6, SCARA3, SIX1, CBX8, UBE2F, RFX2, HMG20A, CBFA2T3, HSPD1, APOA2, HEYL, KPNA2, PLSCR1, CHRNA1, H2AX, OLFM2, SHH, MYOD1, CDC34, KCNH1, MYOZ2, CDC27, MAP3K13, MSX2, TAF1, HPCAL4, EPB42, TASOR2, MDK, C1R, CATIP, PTPN12, ACKR4, MALL, HIF1A, FARSA, PPP3CC, PRKCA, INSIG1, SNAP29, TMEM62, DPP4, CATSPER1, GPR3, VDR, ACVR2B, RUNX1, UBA52, UPF1, POU3F3, GNPDA2, NPFF, MAP3K10, RBM39, BAD, OXSR1, CREB3L4, PRKD2, FHL1, RRAGC, CDCA3, TRIM21, FCGR2B, HOXC9, TUBA4A, FCER2, MIF4GD, GATA4, CAMK1D, HHIP, TERF2, GSTK1, SFMBT1, EGR1, ROBO2, MIS18A, VBP1, DDI1, TP53BP2, DAPK3, HAGH, TFCP2, RPS15, LSM3, ERCC1, SEC23B, KIFC3, PSMA7, HTT, GHRL, DLD, RPS3A, FANCD2, PARD6B, BCL2L13, ALOX5, TGFBR1, SLC35F6, CCDC90B, EHMT2, LBP, RBBP8, SF3B1, IL5RA, SNCAIP, IGF2, MPP1, ZNF471, ARNT, NECAB2, SPRY2, POR, NSFL1C, KCNK1, ARFIP2, TCF3, CDC42EP4, TRPC5, EXOC5, CKMT2, CCNG2, TERF1, NAA10, FUT4, PIAS4, CEP126, AKR7A3, ENO2, BMF, ARHGAP1, GOLGA1, TAX1BP1, MLH1, RAB35, RIOK2, EXOSC7, KATNB1, STX6, RARA, EZH2, CTNNB1, IGSF21, HDHD2, MLX, SEZ6L2, TSG101, ZNF417, CXCL16, SLC39A1, ST14, RNF43, EPHA8, SGK1, CCDC33, TADA3, RAB3D, RAB3A, FTH1, COMMD1, DNM2, DAG1, MAK, GOLM1, N4BP2L2, TAC4, ENKD1, CSNK2A2, ITGA5, MYRIP, SRD5A3, PRDX1, ITGB1BP2, PNN, GTF2F2, KAT7, GET4, CYBA, GRK2, CINP, FADD, MDFI, RORC, ADAMTS12, CDC7, ATP5MF, UROD, PIK3CG, NME5, ACAP3, GABARAPL1, SPATA24, BLOC1S1, LYAR, FCHSD2, ITSN2, PEX19, HSPA6, UBXN11, LPP, FCAR, LIMS1, RAB3IL1, SDCBP, SCNN1B, GALNT6, RAN, NAP1L1, NUCLEOLIN, PLAT, RBM18, COL4A1, IRF9, UBE2D4, ZMYND10, LYN, SNCA, SMAD7, ERBB2, IFNGR1, GRIK5, WASL, LMNB1, GSK3B, GCH1, LURAP1, PNPLA2, OXTR, JAK2, BEGAIN, GYG1, CCT6A, CRX, RHOB, TGFB1, RCN3, UBE2Z, IFIT3, TRAK2, RPH3AL, KPNA5, SRPK2, RCHY1, PRKACA, WNK4, IFNAR1, TPM1, IL1A, GORASP2, IGFBP5, TRAPPC6A, CLDN1, HRAS, CREB1, PVR, NAGPA, GRIN1, RABEPK, COL8A1, STX4, RAP2A, GFRA1, GPRASP1, HUS1, DOCK8, MAGEB4, SOCS2, NRIP2, EYA3, PTTG1, MYH2, FRZB, SPG21, PEX5, ZAP70, CACNA1C, POLR2A, ACKR2, PLA2G12A, SENP2, RBSN, TSPYL4, RBM17, MAPK13, STK38, ISG20L2, CHMP4B, BRCA1, PRSS23, NIF3L1, TEAD4, PSMB2, UBE2N, AP2B1, CRYAA, COXFA4L2, DDX24, PAF1, ZSCAN16, PLXNB1, MAPK1, ARMC1, CD82, ACTA1, ASMTL, CLU, PCBP1, CRCP, DNAJB11, ENDOV, CACNA1A, PLEKHF2, DTNBP1, CDK2, SETBP1, PRKD3, HIVEP1, ARRB2, RAB10, PPP2R3A, HSPG2, GYS1, PAX6, HCK, MVP, DCPS, EDNRA, EPRS1, FBXW7, KPNA3, IL12RB1, RTN3, BCAT2, PRC1, RALB, DENR, FOS, HLA-DRB1, GPSM2, MAPKAPK5, ZNF655, BCL2L1, SERINC3, FOXG1, CISH, ITGB3BP, EXOC2, ATXN1, LSM8, ACCS, NLRP1, HIPK2, HBS1L, VPS35, RPL19, PSD, TNIP1, LRAT, RNF111, NOTCH1, TULP3, GET3, ARHGDIA, NUMBL, KDR, DKK1, ANKZF1, QKI, VIP, GPS2, BABAM1, KRT13, NF2, UBE2W, ERLIN1, BTRC, STX8, RPLP1, VCP, KMT2A, MEIS1, RPL8, CHUK, RARG, JUP, SNRPD3, ACD, PDLIM3, LSMEM2, PSAP, RIPK2, SH3KBP1, PRKG1, STK3, USP21, STK17B, CPLANE2, EIF4E, RGS2, EXOSC2, KCNQ3, STAU1, SPI1, CHEK1, UBE2O, F3, CD4, CERS2, COL1A2, GOLGB1, HIPK3, ZSCAN1, ZBTB5, LAMTOR3, STK11, HSF1, TBC1D4, PCBD1, TBCD, KAT5, CBX7, PTCH2, BCL3, KNG1, PAM16, TES, HDAC3, ITGB4, DNAAF19, RAB11A, C5AR1, ZFP2, SNRPB, FANCC, NEDD4L, SNX22, PPA1, MAX, FXYD6, HDAC2, VAPA, HSPA8, REL, ITGA1, HERPUD1, TFAP2C, PTPRN, CD72, STX7, NELFCD, MAP3K4, RPL6, NOA1, MTMR9, KLRK1, SS18L1, RPA2, SPSB2, TNKS, NFKBIA, ALDOB, C9, PXN, SELP, HLA-DRA, IFT54, ZBTB25, CTSS, UBE2D3, CP, ARHGEF7, RPS6KB2, DAZL, INTS11, LIG1, KCTD9, LRSAM1, IL13, DDX18, ORC5, UBR1, NRTN, ARAF, CD53, SP1, TUBA1A, PKN1, GMNN, PIK3CA, U2AF2, GHR, ZBED1, TCEANC, DLGAP4, HLA-DQB1, PRKCQ, RNF5, POLA2, EIF2S1, NHERF2, PSMC3, GJA1, SPEN, CDKN3, ADA, APPBP2, SPTB, TAF10, EVPL, PISD, PRX, CBL, CCNB1, RNF114, METAP2, EXOSC10, UBQLN4, COL4A5, PPP2R1B, RTN4, CYP2E1, CLK4, AGXT, RECQL5, RABEP1, GIP, STAT5A, MAPK10, CBX3, WDR5, CELA1, ABHD5, DNMT3A, PRRC2A, TRIM32, MARK3, FZR1, CEP63, ZNRD2, PARVG, NR2F6, HEXD, CDH2, IFT20, ADAP1, HAP1, PPP1CC, ZNF148, TUBB3, KLF6, VCAM1, ERBB4, GGA1, PLCG1, RAD51C, MAPK3, PPP2CA, CUL2, LSM7, LGALS3, ZC4H2, PRKAB2, CAMK1, DERL1, NSD3, CNOT7, AURKA, IFIT5, RPL23, EZR, DHX15, LCP1, SELE, MASP1, TEX11, VTI1B, TRIM59, PDZD11, TRIM39, EXOSC1, TYRO3, NFYB, COQ9, TEAD1, SPATA20, YAE1, PRKCE, ADCYAP1, RHOA, PIH1D2, KALRN, EDC3, OGT, CDK4, TRIM69, ZDHHC17, MYCBP, CUL3, H3-4, ABCC5, PTGIR, UPF2, PSMA1, ASNS, DSE, FOXP2, LNX2, CADPS, ZNF250, GIPC1, SF3A2, CLEC4G, MRPL20, HAUS1, TRAPPC2, SNX1, AEN, HMBOX1, XAB2, NECTIN1, STAT2, MAPK8, ESR1, LPXN, GRAMD2B, GEM, PICK1, GLRX3, RPP14, NELFE, PMCH, GLUD1, PLD2, CEP76, ZMYND19, SULT1C2, GC, SEMG2, NUP214, SLC33A2, RAB5A, CASP2, NUP62, NPHS2, ROBO1, FDX1, RANBP9, GTF2A1L, APIP, PPIH, DMPK, RAB7A, IL6ST, LDAF1, TBK1, PPP3CA, RNPS1, RWDD1, DHX8, MYO5A, MTUS2, IL10RA, SNRPB2, REV1, NUP107, TRDN, PFKM, XRCC6, PRDX4, SRSF11, ATXN2, OCRL, FANCM, ARHGEF10L, TRIP12, BPGM, FAM9A, AP1G1, ZFYVE19, C1QA, MASP2, BIN1, PRTFDC1, CXCL13, COASY, TNNI3, RPL11, SNAPIN, NTNG2, CMTM4, MED10, BGN, NME1, MLLT3, APEX1, PPP2CB, HOXB9, ZNF212, POLD1, CRYAB, LEPROTL1, PRKAR2B, ILK, TM9SF1, NUMB, MMP2, EMC2, TEC, GTF2H1, RNF213, FLT1, PIP5K1C, TNFRSF18, ZYX, ADD1, RHOXF2, MPP3, ATP5F1C, ZNF512B, S100A14, BCL9, PRKCG, UBE2D2, CLK3, CAV1, XRN1, CDK11B, SOX18, PLOD3, SSTR2, IKZF1, CDK5RAP3, ANK1, LAPTM5, NMU, RAP1A, RFXAP, MAPT, RBFOX1, SCG5, CHD3, SF3B4, NHP2, RNF11, ERCC8, SMAD1, MED19, EXOSC5, ATOX1, ANK3, GLYR1, ATXN3, KCNE3, CEP44, UBE2B, DVL3, IL33R, TOMM20, RBPMS, CUBN, GDNF, EBI3, NR2F2, DENND10, ITGB5, MLKL, HCST, TBC1D17, RPN1, ADAMTSL4, EFNB2, TP53BP1, NRXN1, KLC4, CANX, TUBB4A, HLA-B, JUNB, EFNA3, MAPRE2, TRIP10, SET, ODF1, CD1A, MID2, MDH2, CD2AP, USP7, TEAD3, TOB1, TUBB2A, ABCC6, EFNA1, GNAI3, ZC2HC1A, CCR10, PROC, CAMK2A, PSMA3, FCER1A, CTSL, EGFR, TECR, MAP1LC3A, PSENEN, UTP14A, WWP2, NFYC, IMMT, TCF4, CSRP3, FNBP4, UBE2U, SPINK1, PRRG4, KCNJ16, RUVBL2, TRAPPC3, DTX3L, HEBP2, CCL2, ACTG1, ZNF446, MYC, SP110, ZCCHC10, TRIM35, STAT6, DNMBP, NUF2, MYBPH, MAFB, PRIM2, ZBTB9, CD40, SBF1, GNAI2, AKT2, BIRC5, BLOC1S6, ZSCAN32, INHBA, CDKN2C, PRPF3, HSPB3, NPPC, TARS1, KNL1, L3MBTL3, MAP4K4, CEP70, RFXANK, MAGI2, CPAP, ACTA2, PPARD, LRIF1, YWHAE, ASH2L, COG1, LMO3, CASP3, RAB1B, SMURF2, CLEC7A, STX11, COG4, SETDB1, RIBC2, RLIM, CKAP4, USH1C, LMNA, EPHB2, SMAD5, GCKR, ABI2, PIN1, RABGGTB, PNKP, WWTR1, CDCA5, PLAAT5, VTN, SPN, HSPA9, CNTNAP4, TENT5A

Column: 12859_2016_1233_MOESM4_ESM.xlsx-TS-MDS-TS-MDS
Genes (125): SPINK1, CCKBR, SERPINB3, FAM9A, AKR7A3, UPF2, SOX11, FSD2, RGS17, ASGR1, PPFIA2, DAZL, FOXG1, PYY, KNG1, HBB, NTNG2, TERF1, PTPRC, ERCC5, CBY2, ANK3, DMD, PLA2G10, WNK4, GCKR, MYOD1, TMEM190, IHH, GTF3C4, DISP3, ISL1, G6PC1, GUCY2C, CELA1, PDX1, NPPC, LYN, XCL2, TRAPPC2, PNMA5, SOX30, NRXN1, MAGEA12, GPS1, ACKR4, CRHR1, CATSPER1, CCDC33, CDH15, FGF21, GPR25, RPGRIP1, S100A7, SPINK7, CREM, POU3F3, RSPO1, MATN3, MRFAP1L1, IL13, ESR2, PRPH2, CLEC7A, CR2, SH2D1A, GCG, OXTR, S100A14, NME5, GRIA2, ZFP64, ESR1, SEMG2, TNNI3, GRIN1, KEL, ATP6V0D2, KLC3, ICAM4, MAGEA11, CRYAA, COL17A1, CLGN, TAC4, ELANE, RHOXF2, CD48, FANCA, CEBPE, MAGEA4, NPHS2, MAGEA6, PTPRN, GFAP, NTN1, CADPS, SCN2A, TRPC4, CPTP, SP110, PAX5, ALDOB, CPNE1, BRINP1, GTF2A1L, CDC6, ODF1, DDI1, GABRB1, IGSF1, SYN1, HMGA1, NUDT21, HCN2, DHH, NR1I2, BCL2L13, ZBED1, FAM9B, SERPINB13, TRIM32, RASGRF1, COQ9, VENTX

Column: 12859_2016_1233_MOESM4_ESM.xlsx-HK-MDS-A2M
Genes (866): XPO1, PPP2R1A, MRPL44, RPL6, MYD88, IFNAR1, IL1RAP, RPL35, RAB11A, SNAP23, TRIM27, PSEN1, WHRN, NAV2, ATXN1, GKAP1, TRIP10, CAB39, EGR1, POT1, RPS6KB2, TGFB1, GM2A, HRAS, RAB1B, VPS11, WDR4, HBEGF, NOP2, PIK3CD, STX11, TDP2, KCTD9, YWHAG, AP2B1, TAPBP, PDGFB, GLYR1, NDUFAF3, SGK1, ZBTB5, SFPQ, RPS6KA5, EPS8, UQCRH, UBQLN1, ETFA, SMAD1, DNAJB6, PRDX4, SMAD7, TLE1, TRAF2, CD9, NCOR1, UNC119, RABIF, FOXJ1, UEVLD, ARFGEF2, CERT1, HDAC2, NR2F6, ERCC3, EFNB2, HIPK3, ATN1, PDK2, CDK9, PAFAH1B1, ARL4D, RAC1, LRIF1, LASP1, CPSF3, SMARCA4, GTF2B, ID2, TSPAN7, AP2M1, VPS35, STAU1, SNCA, INSIG1, PKN1, CSNK2B, UBE2L6, DNAJB11, NR4A1, IL18, THRB, ATF4, CMTM4, PPP2R5A, TRIM23, PTS, MYCBP, METAP2, UBE2H, CUL2, MLH1, DNAJB1, RAP2A, KATNB1, CCNC, PIK3R1, MDM2, EWSR1, VPS33B, DPM1, MAPRE1, RALGDS, IMPA2, PLA2G12A, TRIM21, DNAJB5, WDR5, HERPUD1, GTF2H1, IDH3B, GADD45G, NUCLEOLIN, CLK4, AP4B1, PRPF40A, SETDB1, EXOC5, COPS6, USP22, CTSL, AMFR, PCBD2, PRPF31, FTL, CHD3, RRAGC, UPF3A, UBE2Q1, C1R, CDC5L, MCM3AP, SET, ZBTB9, TLE5, VPS28, TUBG1, ACHE, CD59, RNF19A, MAPK8, TXN2, LSM7, GRB2, P4HB, RNF111, ELOC, GOLM1, CANX, RHOA, HOMER3, ORC4, WNT2, RBPMS, FTH1, STAT3, NCK2, VCP, NUP62, DYSF, LMO4, NTAQ1, RELB, COPG1, MLX, PLSCR1, GCH1, ENO2, NELFE, FBXW7, PDE9A, GATA4, ABI1, RUVBL2, CMTM6, DMTN, PPP3CC, GALNT6, RB1, VCL, HMBOX1, PLEKHA5, SKP1, TOE1, CCNDBP1, DDX24, SGSM2, PUM1, E2F4, SBF1, ANKZF1, RPP25, TARBP2, SMAD3, KCTD17, NPM1, TSPAN4, TAF10, ARNT, ABHD5, DLST, PRPF3, NME1, YEATS4, MLF2, PRC1, TNFSF10, NSFL1C, UBE2B, TFCP2, RPL9, PLXNA2, TULP3, MSR1, UBE2C, PDE6D, APOE, UBE2I, PLEKHF2, PPARD, MTX2, TGFBR1, YIF1A, TP53BP1, EHD2, MED4, PTPN12, RNF41, EXOSC10, SMURF1, ATRIP, H2AX, RXRB, PISD, KCNE3, SMAD4, ITSN1, CLSTN1, RWDD1, SIN3A, PCGF1, HMOX2, STAT2, ARF1, AGPAT2, TAX1BP1, BIRC2, RACK1, BYSL, POLD1, NUP107, RPS27A, GET3, VAC14, JUP, CUTA, RAB27A, UBTF, HIVEP1, CBFA2T2, ZSCAN32, LIG4, VAV2, MYH9, NUP214, BBS1, SUMO1, NAB2, TRAF4, PDPK1, APPBP2, NUMBL, CALCOCO2, PARP1, UBE2G2, MPP1, NAGK, ACVR2B, TOLLIP, CEP44, RASSF1, DPP4, SPTBN1, ALDH2, OCRL, BLM, IFT54, SIN3B, F11R, BMAL1, MED19, MCRS1, RNASEH2B, SKIC2, SNTA1, XBP1, KRAS, ATPAF2, PKP4, MAPK14, CBX7, AXL, MAP3K13, FAS, REPS1, CLK2, IPO13, VTI1B, TUBA4A, UBC, PYGL, MAGED1, POLR2A, PSMC3, TRMT6, TM9SF1, PNKP, TADA3, TOM1L1, RABGEF1, CRCP, RCHY1, RAB6A, ANKRA2, INTS11, TNFRSF1A, NDEL1, MAP1LC3B, MADD, PYGM, ZDHHC17, SRD5A3, PIP5K1C, KASH5, RNASEL, LYST, RPL11, B2M, CDK5RAP3, PSMA3, HDHD2, MDH2, NELFCD, ADAMTSL4, KCNJ8, PRKG1, RNF31, VBP1, SERPINA1, MMP2, XRCC4, PFKM, RANBP10, APBA1, COMMD1, EIF4E, NAP1L1, CCT6A, SYNCRIP, CALCOCO1, CYB5A, ANKRD28, ENDOV, MSL1, CFH, HSPA9, MED31, CPLANE2, TNKS, TCF4, ACVR1, GPKOW, POLR1B, DVL3, ARSA, SLC39A1, KEAP1, PABPC1, NUP155, PPP1CC, CDKN1A, TMEM62, NEDD4, MAPK13, CDK5, OPTN, FRA10AC1, DLG4, CLK3, GPAA1, RNF185, ASF1A, CSTF2, CSNK2A2, SMAD5, SIAH2, CTNNB1, CTBP2, DHX8, TSG101, CEP63, NOS3, C5, CALCRL, PCBP1, PRMT1, PPP1CA, YY1, VDR, MAPK1, PEX5, UPF1, LDAF1, EPS15, DTX3L, UROD, AKT2, RTN4, LMAN1, TCF12, JMJD6, SF3B3, RPSA, HADHB, TRIM39, CLU, IFIT3, USP7, ATOX1, CRNKL1, RPL19, RABAC1, SORBS1, EAPP, THRA, PPP2CA, RRAS, NF2, FNTA, RUNX1, SMURF2, APPL1, MALL, EXOSC5, LPP, RABGGTB, TMPRSS3, ARFIP2, EPHA2, KPNA2, DAPK3, SKIL, ERCC8, LSM3, RIPK2, AGT, APP, UBE3A, DHPS, KRIT1, GORASP1, ENAH, DTNBP1, EP300, PPIC, PAK1, STAT6, PUF60, GIT2, DRAP1, GNAI2, UBE2D4, CREBBP, FHL3, STAMBP, UBE2F, IMMT, ARL3, RGS2, TBC1D4, SLBP, ACD, KMT2A, UBE2W, LRSAM1, SDCBP, RPH3AL, PRKCD, MAPK6, FARSA, RPLP1, KDR, RRAD, RGS19, AP1M1, COG4, CDC73, CREB3L1, CIAO1, FHL1, IRAK3, SFRP1, CASP8, MTAP, GORASP2, FZR1, NAALADL2, CDC37, AKT1, STX5, RDH13, GABARAPL2, STRN4, FXYD6, CMSS1, STK3, TBCD, TBP, MAP4K4, RPL10A, ACAP3, PAXIP1, GPS2, GSTM3, BRCA1, UBQLN4, TNK2, VAPB, PSMA6, SOX18, JUN, LSM8, RNF5, RPLP0, RBSN, LMNB1, MYOG, NFYC, TNIP1, SURF2, PLEKHA1, ADH5, KDM1A, ARHGAP1, REV1, TP53BP2, VAPA, MPHOSPH6, CEP76, RBBP6, NEDD4L, SLC35F6, ATXN7, TRAF6, STAT1, PCYT2, FRMD6, RNF11, UBE2Z, ZNF420, CUL3, ALOX5, MOB4, PIGQ, ZNF768, FBLN1, DDX18, CREB3, RPS14, ELN, HTT, RTN1, IGF2R, PEA15, MXI1, DDIT3, UBE2D3, PRDX1, UBE2U, RRAGB, EXOSC4, MAPK3, GOPC, CYCS, SNAP29, SUV39H2, PRRC2A, SERINC3, ZNF408, S100A8, MYC, NHP2, EED, SMARCD1, PPP2CB, EXT2, EMD, TERF2IP, GNAQ, TXLNA, NOTCH1, AGTRAP, EXOSC8, CCDC85B, LNX1, HDAC3, COIL, PIAS4, SPRY1, CTBP1, EIF3F, TUBGCP4, POLR2G, ZFYVE9, EIF5, SELENOI, LZTR1, CSNK1E, RANBP2, CKMT2, CEP126, FCHSD2, SRC, ALAS1, CRADD, SMARCA5, FDFT1, CDC42, NAA10, PRKAR2A, TIMP3, UCHL3, BLMH, TRIM35, KAT5, MAPK7, GOLGB1, SH2B1, RPL18A, HSF1, ATF6B, KLHL2, SRF, EGLN3, USH1C, EIF4A3, FKBP1A, DNMBP, ARPC4, STX16, MARK3, MAX, DLG1, GSK3B, NR3C2, ARHGEF5, PAF1, LSM1, MAPK8IP2, ISG20L2, PAFAH1B2, PDGFRA, UBE2A, ZBTB16, UBE2V2, KCTD6, IL6ST, CERS2, OGT, XIAP, DIABLO, DHX9, RPS3A, EPHA8, ITGB5, AP1G1, LIN7A, TERF2, SEC62, POMP, GMCL1, NSD3, COXFA4L2, ZCCHC10, POLRMT, ARL6IP1, CCDC90B, BSG, HDAC1, MIPOL1, BPTF, G3BP2, SRPK2, ERBB2, TCEA2, WWP1, AKTIP, RFC1, DSE, DEAF1, MTUS2, TSC22D4, DLD, PSEN2, HAGH, XRN1, H2AZ1, FXR2, H3-4, SGTA, ACTG1, TRIM69, TXNDC11, TRIM28, EIF4EBP1, KITLG, CREB1, TARS1, OXSR1, ANGPT2, PTPRJ, ITSN2, NEK9, GLUL, WASL, TP53, ZNF512B, YIPF6, TPM1, SMG1, TBC1D17, SPATA20, UBE2M, PPP3CA, DKK1, DDB1, EGFR, ABHD16A, RAB1A, MBD4, RPL30, DERL1, EDC3, MAT2B, LAMTOR3, CPSF6, DFFA, DHODH, RAB5A, CDC16, PEX6, PCNA, NFYB, BECN1, ELP1, NUMB, TNIK, CDK2, PAFAH1B3, NFKBIA, ATP6V0A1, SMAD2, SNAPIN, STX8, PRKAB2, GNAI1, TRIM25, FHL2, ABL1, SMC2, NFIX, FKBP8, FADD, HAP1, BUB3, HNRNPD, KPNA5, SMAD9, PRSS23, RELA, RPS27, GOT2, CASK, SF3B1, LDB1, LMNA, PRMT5, GET4, LAMTOR5, GIPC1, RHOB, NMI, PHC2, FOS, MVP, ITGA5, SUMO3, UBE2D2, SDCBP2, ZNF655, IRF7, CNTFR, GEM, ETV5, XRN2, SNRPB, MTA1, PCBD1, RINT1, GOLGA2, SNF8, CHUK, LMO2, PLD2, APC, CEP70, HLA-DQB1, DUSP12, SUFU, VEGFA, BAG6, XRCC6, LCP1, NR1H2, ATP5F1C, MAST2, APMAP, EXOC1, ARRB2, ZNRD2, UBE2E3, ERCC1, PNMA1, PRKACA, PTGES3, BMP1, PRKCA, PEX19, AAGAB, PLAT, NECTIN2, USF2, TECR, YWHAZ, STX4, KCTD15, MEIS1, ITGB3BP, BNIPL, PBX2, NCK1, TBK1, PRDX2, MAP3K5, EIF2S1, UFD1, CSNK1A1
